Paper: PMC10693120
Source: Rummagene, which extracts columns of genes from supplementary tables. Genes are given as human symbols even where the study used another organism, and not in the table's order.

Column: 12935_2023_3163_MOESM1_ESM.xlsx-S2-Unnamed_1
Caption: acquired from TCGA-COAD-READ and is divided into eight sequential steps, as illustrated in Fig. **1**  Additional file 1: Table S1. Significant DEGS and DE-lncRNAs. Table S2. Significant DEGS and DE-lncRNAs in the blue module. Table S3. Correlation of significant DEGS and DE-lncRNAs in the blue module. Table S4. Significant DEGS and DE-lncRNAs for the construction of regulatory network. Table S5. Significant GO term enriched for blue module. Table S6. Significant KEGG term enriched for blue module. Table S7. Significant GO term enriched for HAND2-AS1 targeted genes. Table S8. Significant KEGG term enriched for HAND2-AS1 targeted genes
Genes (2022): SNCB, PAPPA2, EVC2, NTNG1, NOS1, CYTL1, MIDEAS, SHISAL1, BAALC, CHRM2, CDH23, ARHGAP20, SPARC, GSTM5, RUNX1, CST4, C2orf72, MAB21L2, LRRC55, CNGA3, GPAT2, PIRT, TSPAN2, CLEC3B, TIPE3, ADAMTS1, STK32A, AR, FAM216B, MAGI2, ZFP82, CTSF, MT1A, TNFRSF11A, HOXC11, ART4, SH3BGRL, LXN, RNF183, POLR1G, NLGN3, MPPED2, MPP2, KCNQ2, SHE, KCNK2, DMGDH, ODAD1, FNBP1, GDF10, CAV1, SULT4A1, C19orf33, RSPO3, PGLYRP3, DAAM2, PHYHD1, TBX1, BEND5, ASB5, LGALS3, GPR146, CFAP91, PNMA6A, RERGL, ACAN, LMX1A, SLC17A7, DACT2, SAMD13, MS4A15, CFB, STC2, PRPH2, RANBP3L, L1CAM, TBX5, PSORS1C2, ABCB1, SOX4, KCNN3, SPX, REM2, PCSK5, FOXA1, CPT1A, FGF13, FLNC, TRABD2B, RBFOX1, CHST15, SCARA3, ADAM33, MGAM, ADGRL2, HOXC13, POPDC3, TUBB4A, FBXO17, ACTN2, FGF10, PRRT4, SELP, ZNF132, XKR4, FUCA1, MAOA, FNDC9, ABLIM3, PTPRH, ARSH, SLC14A1, THBS2, KCTD8, ACTG2, DMD, ATP1B2, TSHZ3, ADD2, STK33, RGS20, CNIH3, ZNF575, TRPM3, FBLN2, HOMER2, SSPN, HSD17B6, FOXL2NB, ZCCHC12, KIF1A, INHA, SEMA3G, CACNG4, PCDH8, FGF18, LHFPL4, PHLDB2, SLC8A2, RNF186, CBX6, FAXC, PGM5, WT1, ABO, TMEM132B, SUSD2, MYO3A, LCN10, CALD1, RNF182, ESM1, EPHA4, PCOLCE2, FAM180A, CHRNB2, FMO2, MEOX2, NGF, TLX1, PCDHA10, RBFOX3, TMEM45B, GPT, SUSD4, CAND2, KIF5A, SPARCL1, IGFL3, KRT12, OXTR, CCDC169, MYO1D, NUDT11, ABI3BP, FAM184A, UCN2, AOC1, FXYD1, ZNF135, CAVIN2, MCOLN2, NAP1L2, LRRTM1, SOCS2, RETSAT, NIM1K, CHSY3, CMTM5, SYPL2, CNTFR, ZNF208, STUM, TIGD1, JAZF1, KBTBD12, SLIT3, NTN4, CCDC184, ZNF492, COL10A1, F13A1, KLF15, NPM2, MAP6, SEZ6, MAPK10, TRIM63, STYXL2, MEDAG, PIEZO2, MYH11, PCSK6, DDIT4L, FRMPD4, SPOCD1, GPT2, ZNF43, STON1-GTF2A1L, ADRA1D, SSBP2, TSPAN18, CNNM2, GPRASP1, CBX7, XPNPEP3, PLAAT2, DCC, CLDN7, FLRT2, SSC5D, PGC, NHSL1, CFAP221, KIF26B, IGFL2, DLX1, SFRP4, ADHFE1, SGCA, OTOGL, WSCD1, KRABD1, CFAP73, C2CD4A, CYS1, PAK3, ZNF829, CPA5, CD207, PLAU, ITGA11, SCN3B, TMEM200B, BMF, COL5A2, SMPX, GRIA3, ABCA9, NECAB1, IL11, ZSCAN23, NME5, PITX2, RNF180, TMEM151B, KCNN4, WNT16, OLFML3, PTH1R, ATP2B2, HOXC12, PCDHGC4, BCL2L15, ZEB1, EYA2, KLHL13, CSMD3, SLC25A48, GPR78, REN, KCNC1, CTXND1, TENM3, CHRNA3, CPED1, MUSK, NAT2, GSC, CACNA1I, ZNF726, RGS22, ITGB3, ADAMTSL3, EMCN, FAM110B, JPH3, RNF112, RAI2, GNAO1, CHGB, WNT2B, CARTPT, CPA4, PM20D1, PITPNM3, SBK1, C9orf43, OTC, KCNB1, KCTD14, CLMP, GPA33, RGL1, SOX5, CNKSR2, TGFBR3, ENTREP1, TCF7L1, LRP1B, KCNA2, NBEA, XKR7, S100A7, NTSR1, CABCOCO1, ARL4D, SLC22A4, MPC1, SLC35F1, ZNF354C, ADH6, PAQR5, RIMBP2, TXLNB, COLEC11, TMEM220, SEC14L2, FILIP1, CALY, CX3CR1, PCDHGC3, PLA2G2C, CST2, MOBP, GREM2, HSPB7, ACADL, ACTA2, SEZ6L, EBF1, TAGLN3, LRRC18, ZNF304, HOXD3, DEFB4A, CCN3, DPT, CAP2, FGA, STK32B, ECRG4, MOV10L1, TMEM52B, RIC3, DDX31, SAA2, CXCL8, TCEAL7, SOX15, SLC2A12, DIPK1C, RHOJ, PTCHD1, FXYD3, CYP4X1, APLN, DZIP1, TMEM253, GSTM2, AMOTL1, SERPINE1, TTC22, CHRNB4, MYO1A, BAAT, ZNF568, ARL14, TMEM179, BRINP2, LIFR, TTLL4, FAM107A, TMPRSS2, HOXA6, TMEM169, TSPO2, ACSM3, PLAAT5, TSPYL5, ADAMTS14, PGBDF, CELF4, TMEM108, CPO, STC1, SHISA6, CTSO, PLPP3, C8orf88, SFTPD, CCDC85A, SLC22A5, NMUR1, C1orf115, SMKR1, GPR88, SLAMF9, FGB, SLC8A3, ECSCR, VASH2, GABRG2, CAVIN1, CXCL6, SCG3, PI15, CD36, ADCY2, P2RY14, NAV3, MMP7, CTHRC1, PPBP, SNPH, KBTBD11, DLX4, MYO15B, WWTR1, CSRNP3, EDNRA, HIF3A, RBPMS2, TCEAL3, CACNA2D1, EVPL, ARMCX1, CLRN3, ALK, SYNM, WNT7A, MMRN1, COL19A1, CYP4B1, HTR2B, SOWAHB, LRRTM4, HK2, SCGN, DHRS11, SPEG, ETV4, PCDHB5, GPR156, CYBRD1, JAM3, GATM, CDK5R2, MMP1, NPY1R, YPEL4, TWIST2, GDF7, LEMD1, CELA3A, TF, SIX4, IL17C, KCNT2, TMEM171, DCN, DUSP26, PAEP, PHOX2A, NSG2, NMNAT2, INA, GOLT1A, TTLL7, MUC16, SPART, ZNF382, VIPR2, DLGAP1, SYT11, FYB2, MYCT1, SLC10A4, SAA4, CEP72, DEFB1, SRRM4, FOXD3, SYP, CASQ2, UNC5CL, KRT222, SPRY4, SPTBN4, CYP2C18, AMER3, KLHDC8B, SPAAR, NGB, ARHGAP28, ZNF655, SDK1, ADGRG7, NIPAL4, FCAMR, KIFC3, CLEC4F, THSD7A, AKAP14, PCDH7, DMRT2, SETBP1, SLC1A2, PDZD4, ILK, EML1, LMO2, EFNA5, ZNF90, CHL1, TPM2, KCTD12, PRKG2, ZNF727, COL27A1, BACH2, SCRG1, MYLK, ZNF385B, PRKACB, DCLK1, PRIMA1, BMPER, SHISA3, RPTN, NPW, RGS6, HOXD10, MAGEH1, DMRT3, CHST9, AHSG, PREX2, F2, GRIN2D, RGS5, MYOC, GRP, DNER, SST, ANGPTL7, DIP2C, HS3ST4, TAL1, CPNE7, RIMS2, TMEM41A, ZNF415, DNALI1, TMEFF2, EBF4, CKMT1B, ACTR3B, HSPB8, CORO6, ASIC2, ARHGAP36, MYORG, NLGN4X, LAMA2, ELAVL4, LGALS4, EEF1A2, CLEC5A, SAMD4A, DOCK3, ERICH2, ARHGEF25, PTPRN, CTNND2, TEK, NKX3-2, USP44, VGLL3, ATP2B3, SLITRK2, THSD4, SV2A, NEFL, SORCS1, CCDC136, EML5, TRPC6, GNAL, FABP4, VSTM4, BEX1, HTR3A, EFHC2, HAND1, GOLGA8R, ZNF569, MEOX1, OMD, RIMKLB, TMCC3, CD300LD, PAFAH2, CCL11, MMP23B, KY, C2CD4B, ERICH3, SCN11A, HIPK4, ZFP28, PLIN1, CFH, PZP, TRPS1, PCDHA4, MTCL3, UST, SLC2A4, CDH11, CELA3B, C1QTNF2, MAN1C1, PLP1, CRIPTO3, TLCD2, ZNF667, COL14A1, SCN2B, CGN, CPAMD8, VIT, FOXL2, MARK1, C16orf89, DLX5, NEGR1, SCN4A, MMP3, SRL, AHNAK, COL22A1, ZNF256, PLA2G5, RNF152, LRRC17, VDR, PPP1R36, ZNF676, NEFM, OTUD7A, DDR2, LGI1, KLHL4, PTGER3, CXCL12, GALNT15, IL20RA, ACKR1, KCNK3, COLEC12, RNF150, TWIST1, CIDEA, KIF5C, TRARG1, FHL5, TMEM100, MDGA1, TBX4, TUBA4B, CLBA1, ZNF134, ZDBF2, TAC1, JPH2, PRICKLE2, GGN, AKAP12, CORIN, TRAM1L1, NAP1L3, ZNF549, GULP1, TSPAN11, PCDHB4, UNC5C, GFRA3, SYT10, EPB41L4A, SLITRK3, TMEM238L, KCNJ12, SUGCT, FAM133A, CACNA2D3, COL12A1, STAC, ZNF287, PCDHGA7, DGKB, RCAN2, PKNOX2, SYNPO, ABCA1, GJB6, LRCH2, GPLD1, BHMT2, ZNF154, RP1L1, SPRED3, BEAN1, CHD5, FBXO27, DIRAS3, SYT9, CCL20, CMBL, CASQ1, BEST3, PNMA8B, CST1, PLXNA2, SULT1C4, PTX3, STOX2, NPPC, PLOD2, DEFA6, PI16, TUBB2B, ANXA8L1, MSX1, JCAD, CLIC6, RTL5, HCRT, ENTPD3, PER1, STRIT1, PINLYP, MYO5A, DYNC1I1, PEX11A, PTGIS, SERPINE2, PRPH, QKI, CIDEB, SLCO2A1, COL7A1, TRPM5, BNC2, SEMA3E, CYP8B1, RIMS1, RSPO2, CYP46A1, PYGO1, CAPN12, NGFR, SLC27A6, CLVS2, PTGFR, DES, DNAJB5, CCDC152, LONRF2, C5orf46, PDGFRA, NEXN, DTNA, SLC6A3, SLAIN1, IRAG1, GAP43, CCM2L, FGF8, ZNF772, TSEN2, SPECC1, ANGPT2, FRRS1L, SGCE, LZTS1, MICU3, CATIP, HOXB8, NDRG2, NTRK3, TACR2, CSMD1, RUNDC3B, TP53INP2, SLC16A12, LRRC66, RASSF8, CAMK2B, DPYSL5, C5orf52, HACD4, KCNMA1, LIF, SLC6A1, HGD, APOA2, CNTN1, VCAM1, WNT7B, ZNF813, MYT1L, FBXL22, SERTM1, CNTNAP3B, PACSIN1, SULF1, COMP, LRRC4, COL11A1, BEX4, AIF1L, FAM3D, SPHK1, CDC50B, LUZP2, ZNF483, LURAP1, TMOD2, BGN, ANKS1B, RNFT2, PTK7, LDB3, RGS2, AP3S2, GRIK3, C1orf210, PRSS41, LVRN, C8orf74, DHH, LRRC15, ZHX1-C8orf76, GNG11, TAS1R1, CUX2, TMIE, PTGS1, SACK1E, BCHE, MAP2K6, SLC24A2, ANO5, GRIK2, KHDRBS2, SOBP, COL4A3, CRABP1, LARGE1, INSYN1, MYOM1, DENND5B, ABCA6, SYT4, HHIP, ATIC, GPM6B, RALYL, DSCAML1, FAXDC2, SLC36A1, EFEMP1, LHFPL7, ZNF471, C14orf132, VXN, SEMA4G, ITIH3, RXFP1, PKIA, GLB1L3, KIF6, SORBS2, EXTL1, PHKA1, FAT4, IL1B, SYT5, CXCL2, POGLUT2, STMN2, TMT1A, AMPH, SCAND3, PABPC5, ADGRG2, SPOCK3, PCDHGB4, TEX19, PXMP2, SLC6A15, CLDN16, CLIP3, CLCNKB, ZZEF1, KLF9, HRC, CPNE8, PEG3, BHLHE40, LY6H, DLGAP2, FOXI2, KLHL38, MMP13, BEND6, KCNH1, RASGEF1C, DPP6, PTPN5, CPE, ASIC1, DCLK3, GPR17, C8G, FBF1, POPDC1, COL21A1, GAS1, ZNF439, SIX1, STON1, NAT1, ANO3, MEGF10, CDC42EP3, TBX15, DDX11, GCKR, AMH, NPIPA3, MFAP5, NPAS3, CCNP, PCP4L1, GAL3ST2, SP9, ZIK1, NTN1, CCNI2, FGFR2, SRPX, ADAMTS12, CADM3, UGT1A1, VWDE, CHP1, NRXN3, MAP10, AOC3, RGS7BP, PTN, CSMD2, MED12L, P2RX7, HEPACAM, ARHGAP6, SLITRK5, BMERB1, COL25A1, ADAM11, PTPN21, SMIM32, ZNF331, ODAM, CFAP92, ADIPOQ, ENHO, GPIHBP1, SP8, CFL2, ZNF626, PGLYRP4, MME, PDE1B, TM6SF2, PNMA1, KCNG1, PCDHB2, MAF, RAB15, STMN4, ATP8B2, DIO2, C6orf15, CHRM5, MARCKS, TMTC1, PBX1, VPS35L, PRRG3, ZNF385D, SLC30A8, COL28A1, PNMA8A, PLIN4, TACR1, SIGLEC15, TRPC1, TNXB, EPAS1, SLC11A2, EMX2, ROR2, ADGRD1, BOC, RAB6B, CLXN, FOXP2, LDHD, C3orf18, AMBP, C1QTNF3, ADAMTS19, RCAN1, SCN4B, PLS3, AOX1, PRELP, CYYR1, ODAD2, SCN3A, CHRDL1, GCNT4, EPM2A, CARD14, TTC6, NHSL2, GABRB3, MAGEE1, MYL3, TMEM74, UNC80, PRL, SKIDA1, KRTAP5-4, CDH19, CERS1, NCAM1, IGSF9, TJP3, KL, ALDH3B2, JAKMIP3, MYOCD, HECW2, EVX1, SPP1, ITPR1, OLFML2A, RORC, IGFL1, POU3F3, RBM47, ASNS, GUCY1A1, RIMKLA, AHNAK2, KCNB2, STARD9, FRMD5, DSEL, GLDN, NEO1, OTUB2, PDX1, MAMDC2, FAM171B, FGF9, TCP11, KRT6A, DCSTAMP, GRIP1, COL5A3, NRSN1, WNT5A, SORCS3, CPXM2, ADAMTS6, TSACC, TM4SF19, PDE7B, PCDHA3, CDIP1, ARHGAP10, PRKN, SYT15, FAM13C, KCNQ5, SIX2, PLCD4, ENOX1, STEAP4, TNS4, THSD7B, CACNA1A, LIX1L, THY1, SBSN, FLT3LG, SGCD, CXCL3, OLAH, EPHX4, MSRB3, MEF2C, PCSK2, ACTBL2, EPHA3, PCYT1B, CRYAB, FAM43B, LRRC75A, CADM2, CCL15, IGSF3, NCCRP1, SULT1A1, CASP7, RPS6KL1, CNTN2, COL4A1, SORD, AXDND1, MGAT4C, MOCS1, AKR1C2, ARHGAP40, PLEKHH2, PAQR8, ADAMTS2, HSD11B2, NLGN1, EVA1A, ASPNAT, RPL10L, SERPINA5, ITGA7, GALNT17, ST8SIA5, SAXO5, ERLN, GAREM2, KCNA5, PCDHGA5, NEFH, GASK1A, IL1A, IGSF1, STRA6, FIGN, DLG2, VIP, PWWP3B, MPDZ, CNRIP1, MARCO, SFRP5, CEND1, VIPR1, SFRP2, PTPN20, RGS16, RHBG, ZNF469, AEN, CACNA1B, STYK1, PPP1R1A, AS3MT, DCHS2, SLC8A1, TLE4, SUSD5, FBXL7, LYVE1, MIOX, GARS1, TMEM130, MDFIC, TLR5, UBE2QL1, MYOT, IGSF10, NCAM2, RTN4RL1, IBSP, MAP9, CHST4, DUSP1, MPZ, F2RL1, PCDH9, GGT6, PCDHGB3, SVOP, NCKAP5, SLC11A1, MMRN2, APELA, PHYHIP, RIMS4, PSD, PRDM6, RPRM, LAMA1, KCNJ14, NRG2, MATN3, ECEL1, ZNF491, PPEF1, CCDC13, RSPO1, CPLX2, OSR1, GABARAPL1, TENM2, IL23A, KCND2, KIAA1549L, KCNMB1, ZNF662, LEF1, SCUBE2, PLEKHS1, STXBP5L, SEC14L4, SLC20A1, EN1, SIPA1L2, CERS4, IL17A, IRAK2, MRGPRF, PCDH19, ZNF793, ZEB2, NRG3, ADRA1A, ZNF844, AKAP6, ZNF334, ALKAL1, POPDC2, SYNE1, LCN2, HLF, SORBS1, NWD2, NPR3, USH1G, VAMP2, NRK, MAP1A, PKD1L2, CLDN11, EPYC, FAM151A, SNRPN, RPH3A, PYGM, AARD, TCEAL5, IGSF11, DMBX1, AKR1C1, ZNF880, CLCN2, SCHIP1, EPHA6, ERBB4, SMPD3, DQX1, PALLD, ZNF366, CEACAM1, CMKLR2, RGS9, SGSM1, FBLN5, FGFRL1, ADGRB1, RAPGEFL1, SELENOP, FOSB, TMEM132C, SLCO1C1, XIRP1, PCDH10, KANK2, ZNF835, EFHD1, C1QTNF9, ST8SIA6, CTNNA2, APLP1, PDE4C, TUB, FAM135B, RGMA, NUDT10, HKDC1, TSC22D3, ZNF454, PPP2R2B, HS3ST5, SYNC, SLC6A17, FAP, ARPP21, LRRN2, RETN, KIAA0408, CLIP4, OTX1, WSCD2, QTGAL, FAM124A, LRFN5, LRAT, AGTR1, RND2, MT3, FAM110D, ELOVL4, ACKR2, C17orf78, PCDHAC1, PEG10, RAB3C, CCDC89, IL17F, ELANE, ITGA8, THBS4, FAM163A, SLC38A4, HTR1D, ARK2C, CNR1, CNGB1, ATP2B4, USP51, CLSTN2, KIRREL3, PURG, NR3C1, FMN2, ELMO1, ABCG2, PRDX6, GOLM1, MAP2, TCEA3, MTUS2, IVL, SHD, IL18, COL5A1, CHODL, SNCA, CSF2, FZD1, PADI3, RXRG, FXYD6, HOXD11, CD164L2, KCNA1, MYBPC2, BHLHE41, OLR1, CNNM4, THRSP, PCDHGB5, KCNS3, TNFSF12, PSPH, TENT5B, LINC02798, CD300LG, SLC7A14, DAW1, CADM1, SCG2, CKB, SERTM2, OTOA, NMU, GRM2, DCLK2, NXPH3, FGF7, BEX5, LIPC, WDR17, TSKS, MEIS1, WASF3, CALB2, CDO1, EVC, ST6GALNAC3, SLC26A4, ADAMTSL1, BST1, NEDD9, C4orf54, OVGP1, DSC3, KRT24, LEP, TNR, NIBAN1, ORM2, PDZRN4, RAB9B, PAG1, CES1, ZSCAN18, RBMS3, S1PR1, F8, PDE1A, CFAP45, PROM2, TRIM61, FHL1, APOH, ECM2, TEX101, COL1A1, PLN, SFXN3, ADAMTS4, PCDHGA4, ERVV-1, TMEM255A, OLFM1, FADS1, NEDD4L, SP5, RTL10, ANGPT1, TMEM59L, NDRG4, PRKG1, GDF6, SCLY, CAPN5, TCF23, CSRP1, SRSF12, PAX2, ANK2, ZFPM2, CNNM1, MORN5, LIAT1, ORM1, ZNF418, GRIK5, QRFP, RUNDC3A, DIXDC1, ADRB3, SLN, FGF17, SAA1, EPHA5, PBXIP1, NECAB2, PRX, MCEMP1, LY6K, JAKMIP2, CSF3, PDE3A, BDH2, CLU, CCN4, JPH4, C14orf180, ELAPOR2, PCDHGA9, S100P, ANKRD1, PID1, KCNIP3, FABP6, PMP22, MAN1A1, AXL, GPR27, AKR1C3, SDK2, ADGRB3, SIAE, JAM2, CDKN2B, CYP1B1, NRXN2, CLDN1, EMP1, GALNT16, CTNNA3, CFAP161, GSTM3, ROS1, ARNT2, SH3GL2, CHRM4, CCDC80, L3MBTL4, LGI4, CYP11A1, CLDN2, CNTNAP3, TMOD1, S100A14, TDRD10, CNTN4, MGP, RGN, PEX26, SCN1B, ZNF423, CCN5, NFASC, KCNIP1, PRICKLE1, CXCL17, NRXN1, CPQ, ENDOU, CAMK2A, NKAPL, PELI2, SFTPA1, BTBD19, HCN4, PDK4, LTF, SALL2, CCL14, PDGFRL, OLFM3, TRIM9, HAUS7, ADCYAP1R1, EPHA7, ANKS6, PIP5K1B, NOVA1, CASP12, TMEM35A, SEC14L5, NTRK2, GLI3, COL1A2, C7, GHR, LYNX1, SEMA6A, SIM2, RECK, PIANP, EPHX2, SLC6A2, TDRP, KIF12, DSG4, MLIP, SYT12, MAT1A, MGAT5B, ADAMTSL2, FGFBP1, OGN, THRB, HPCAL4, SVIL, ANKRD53, ADCY9, KCNS2, RORB, C6, KLC4, KCNG3, SAA2-SAA4, MEIS2, ZNF879, ANKRD6, CORO2B, EDNRB, HSPA2, RBKS, STAR, BACE2, SGCG, ISL1, BICD1, ZCCHC24, GPC5, VWA5B1, SLC18A3, HOXD8, HTR2A, HAND2, RFX8, SLC44A4, RTL3, CPT2, HES5, SULT1A2, LMOD1, LOXL4, SYNPO2, ZDHHC15, CST5, PPP1R3C, IL1R1, AFF3, DDX43, SFRP1, HPGDS, LMX1B, ZNF229, GRIK4, GALR1, CYP4F12, TMPRSS3, COL8A1, RBP7, C1QTNF7, EFNA3, GRIA4, UCHL1, SRI, ELMOD1, CCL21, HMCN2, ACSS2, UCN, ADAM23, AJUBA, ABCB6, APCDD1L, TSLP, SMIM10, LOXL2, ANO10, SLC5A7, XK, PLPP4, MARVELD3, PDCD5, SYNDIG1L, ACP7, CPEB1, SPON1, AVPR2, ANOS1, CHST8, APOB, CACNG8, NKAIN2, CCNB1IP1, TNFRSF11B, RBM24, CES3, SMIM28, DAND5, ZNF347, MAB21L1, GPM6A, SLC6A8, MCC, PCDHGB7, CYP26B1, CXCL5, HDAC9, INHBA, TLCD3A, ANTXR2, SCN9A, FCER1A, KLF12, ZNF518B, MAPK4, DIRAS1, TUBAL3, SHB, PNCK, TENM1, GSDMA, EBF3, TSPAN5, ST18, PLEKHG4B, CCBE1, CNN1, IRX3, OSBPL1A, BMX, ANGPTL1, KANK4, PLPP1, PER3, RADIL, GPR37L1, PDLIM3, AFP, GABRB2, STOM, SOHLH2, RDH16, MMP10, GPC6, SH3BGR, NEXMIF, SLC5A2, PCDHAC2, SYT1, SMIM10L2B, RBM20, CKMT1A, PADI1, PHF24, ATL1, DACT3, MASP1, ADAMTSL4, SHISA2, SNAP25, SYT2, C9orf57, TMEM25, CCDC110, ZNF750, ADH1B, PMP2, TAGLN, SPRR2E, ASTN1, DKK4, CYP27C1, SLC6A16, PDGFD, FSTL5, SMYD1, P4HA3, FAM107B, PTRH1, WNT2, UROC1, HFM1, PLEKHG4, GALNT13, TRPV4, PLCXD3, PCDHB6, ZNF853, MCIDAS, PLAC9, CDK15, PGR, CCDC187, ATP1A2, TPM1, ADCYAP1, UNC79, TNS1, UCN3, KCNJ15, SV2B, OSBPL6, TNFRSF10B, CCNO, GAS7, EPB41L4B, BMP3, FGFR1, GRIA1, PARM1, LCN6, STAC2, NOX4, MPP4, IGF1, GRIN2A, EFS, FERMT2, ATP6V1G2, PALMD, TEF, OLFML1, DIRAS2, SQOR, FXYD4, ZDHHC22, HOXD4, ABCA8, GNAI1, ZNF285, ZBTB16, NPTX1, SYN2, EPHA10, LRRN4, FAM161B, SNTG2, RIPPLY1, ZFHX4, GSTM4, LMO3, KIT, SVEP1, SLITRK4, A2M, HS6ST3, MYL9, ACKR5, MITF, RAET1L, NAT8, OR51E2, ATCAY, TCEAL2, TPO, IQSEC3, RET, DPY19L2, ACACB, JHY, AQP1, FGG, ANKDD1B, CILP2, EPHB3, AP3B2, SEMA6D, HSPA1A, NEU4, ZNF671, ST8SIA1, WIPF3, INHBB, PCDHB3, CCNA1, PPM1E, ROR1, HSPB6, DNAAF9, NPY, PBX4, ZNF528, PPP1R12B, SLIT2, MAP1B, TXNIP, MAPT, CYP4Z1, ARHGEF37, FBXO32, WNT9A, DEMA1, PTPRZ1, SOX2, SH2D5, PDPN, RUNX1T1, DCX, SEC14L6, SAMD9, RERG, ST8SIA3, VLDLR, FOXA2, FGF2, SPAG16, SEMA3D, ZNF582, ZNF660, CRTAC1, AKT3, LRRC4C, PCDHA6, VEPH1, MSRA, S100A5, METTL24, CCND1, MMP8, CYP26A1, ADAM12, GNG3, SNAP91, C8orf48, ADCY5, FNDC5, KRABD3, MAOB, CDKL2, ALDH1A2, FAM162A, MMP20, PDZRN3, ANO4, REEP2, ABCB5, DPYSL3, PRKAA2, SV2C, ACSS3, EDIL3, DMRTA2, PENK, SYNGR1, TUSC3, SPESP1, TP63, LIX1, ATP8A2, RDX, GCNT2, SYT6, PHOX2B, SLC7A2, ABCA3, CILP, TLL1, ASXL3, STPG1, FBLN7, AGFG2, SCN7A, CIMIP2C, ITGBL1, CTF1, PLCL1, PPP1R14A, MGARP, RELN, TTC28, GPX3, PTPRS, CAPN6, VEGFD, NPAS4, TMEM47, TNS2, ATRNL1, GLDC, ELAVL3, SHC4, PTPRT, B4GALNT3, CXCL1, TBC1D9, AK5, FEZF1, TRPM4, DMRTA1, NECTIN4, FGF14, RAB3B, IGSF5, SERTAD4, IPO4, CCDC178, OLFML2B, APOD, ALPK3, TYRP1, SPDYC, SEMA3B, RSPH14, ZNF677, IL36G, NPTXR, SERPINB2, DPP10, SLC16A9, STAB2, PCP4, MYOZ3, WDR77, GNG8, FAM181B

Column: 12935_2023_3163_MOESM1_ESM.xlsx-S3-Unnamed_1
Genes (598): FABP4, SORBS1, ACTA2, KCNAB1, PRDM6, SVEP1, MYOM1, TRPC1, GALNT15, PDGFRA, NEXMIF, RBPMS2, RASSF8, RGL1, SCHIP1, ATP8A2, DSEL, SLIT2, CLEC5A, MAP1B, TWIST2, TCEAL5, MEDAG, THBS4, PRICKLE2, AXIN2, DDN, ADAMTSL3, SCG2, ARMCX1, STEAP4, ADAM12, PHF24, LDB3, KCNB1, ETV4, ADAMTS1, MPPED2, SRPX, CNTN2, ZNF469, FLNC, ITPR1, FIGN, NECAB1, MAP1A, NUDT10, ABI3BP, FLNA, HSD17B6, DYNC2H1, QKI, ADGRD1, DPP6, MITF, TRPS1, RNF180, GPC6, TMEM220, EBF1, MYH11, BHMT2, EDIL3, PSD, HTR2B, PDPN, SYPL2, TENM3, MEIS1, FAT4, NOX4, SGCD, TMEM130, DNAJB5, MAB21L2, FEZF1, JAZF1, ABCA8, XKR4, DZIP1, NLGN4X, MEOX2, MPDZ, COL14A1, BEND6, LYNX1, SFRP2, TAGLN, SLIT3, TSPYL5, JAM2, MYCT1, ATP2B4, AFF3, SHE, RUNX1T1, OLFML2B, TLL1, FHL1, SULT1C2, CYYR1, PGM5, TTC28, DCLK1, SPARCL1, PYGO1, SYNPO2, FAM13C, MGP, FAM110B, TACR1, EVC, LRRC4C, C14orf132, CLDN11, RECK, THY1, LOXL4, LEMD1, BACH2, ZNF418, GRIK5, ZFPM2, VGLL3, MRGBP, STUM, DES, PCDHB4, SMIM28, JAKMIP2, ANKRD35, CXCL12, C8orf88, PDE1A, CCN4, FLRT2, FGF10, BOC, FGF7, PRPH2, CNRIP1, RNF152, CASQ2, RHOJ, SMIM10, CLIP4, DCN, ITGA11, NUDT11, ZIK1, ANGPTL1, SALL2, AKAP12, CNGA3, GAP43, F13A1, ZNF677, KCNMB1, DPT, PNMA8B, CYP1B1, ADAMTS2, SLC39A5, RERGL, SYNM, TMEM35A, ZNF626, TUB, CAV1, GNG11, CDH19, SPART, HTR2A, SGCE, PDZD4, ADAM23, ANK2, PALM, SHC4, EMX2, OLFML1, SYNE1, CLIP3, CCDC80, CADM2, ELOVL4, TSPAN2, PABPC5, PYGM, SIX3, PGR, NSG2, DDR2, ERICH2, CPQ, NDN, ZNF667, ARHGEF25, VSTM4, ZFHX4, C1QTNF3, CPXM2, VLDLR, ECRG4, FGFR1, YPEL4, MELTF, PDE2A, MASP1, STMN4, COL8A1, SV2B, DPYSL3, SOCS2, CTNNA3, LYVE1, FBLN2, GUCY1A1, SGCA, RBMS3, SVIL, GAS7, CHST15, CADM3, NEFM, COL5A1, UCHL1, PMP2, SYT4, GPM6A, CYBRD1, MAPK10, PRELP, SPOCK3, NACAD, ZNF354C, PEG3, SULF1, JCAD, ABCA6, SEMA3D, PENK, ADGRB3, NEGR1, EVX1, LRRC55, TMTC1, TPM2, CDK5RAP1, SOX5, TMEM255A, LDOC1, MAP2, AR, KBTBD11, ASTN1, EVC2, SETBP1, CYS1, LRFN5, TWIST1, MCC, KANK2, CAVIN1, SLC9A3, SCN11A, SLC7A14, SYT11, ZEB1, IRAG1, IL1R1, ANGPT1, FRMPD4, PLPP4, NKX3-2, FRRS1L, PALLD, WDR7, MATN3, JPH4, RGS5, HSPB8, AOC3, PRICKLE1, HSPB7, PLIN4, TUBB6, CSRP1, ANKRD6, ZNF208, FHL5, C1QTNF7, RSPO3, NAV3, PPP2R2B, A2M, CAP2, SORCS1, NOS1, FILIP1, MEIS2, GASK1A, KCNN3, CFL2, NAP1L3, MAPK15, CRTAC1, CTHRC1, DAAM2, FBLN5, ADCYAP1R1, SNAP91, PCSK2, MAP9, CYP27C1, MAMDC2, MAF, POPDC2, KCNMA1, VCAM1, MDFIC, NLGN1, EML1, OGN, OLR1, AXL, NCAM2, KLHL4, EBF3, CNTN4, NR3C1, FBXL22, ABCA9, ADD2, EPHA3, LRRC17, FXYD6, GPRASP1, CALD1, TUSC3, FGF2, TNXB, NHSL2, PLPP7, PRKG1, PCDHB5, RNF150, EMCN, PMP22, LRCH2, COLEC12, CLMP, KCNT2, CACNA2D1, RDX, KLF8, CDH11, FEZ1, SMIM32, ISL1, KIF5A, APCDD1L, ASB2, SCN3B, SLC22A17, AMOTL1, ATP8B2, CILP, BAALC, CHL1, KCND2, SCN2B, FBLN1, MFAP5, FAP, THSD7A, CRYAB, SCN9A, NRXN1, AMPH, NEFH, TAL1, MYOC, ATP1A2, MFAP4, GDF6, SYNC, ADAM33, CCDC150, FBXO32, TRPC6, WWTR1, S1PR1, EFS, ZNF385D, STON1, EHD2, RGMA, FAM107A, COL1A1, CHRDL1, PDZRN4, MRGPRF, CPEB1, DIXDC1, PPP1R3C, TMEM59L, SGK2, CNR1, SPEG, DLG2, ZNF454, FNDC9, ZNF793, THBS2, ANKS1B, PHLDB2, ITGB3, UBE2QL1, PDE1B, TSHZ3, TMEM47, PNMA8A, SLITRK3, STOX2, RIMKLB, P4HA3, CAND2, CORIN, COL11A1, SPARC, CHRNA3, MAN1C1, HAND2, ZNF135, COL12A1, C7, CMKLR2, CAVIN2, CHRM2, PIEZO2, MSRB3, ST8SIA1, SFRP1, BCHE, OMD, NRK, PHOX2B, PLCL1, HAND1, MYOCD, PTPRZ1, ZNF568, ENOX1, SCN7A, FGF14, POPDC1, HHIP, ACTG2, PTGER3, MEF2C, TRPC7, PI16, FBXL7, CCNB1IP1, MIPOL1, FERMT2, GLI3, GYPC, NTRK3, MORN5, CNTN1, HOXC11, HACD4, RTL5, TMEM200B, GPR162, PLP1, COL1A2, ZEB2, COMP, LONRF2, SSPN, MICU3, EPYC, COL10A1, NPTX1, LMO3, METTL24, PHYHIP, NIBAN1, INHBA, CCBE1, PRIMA1, SCRG1, LMOD1, INA, ZDHHC15, BMERB1, PLN, NPR3, FAM180A, TCEAL7, MMRN2, LIX1L, TMOD1, RIC3, PREX2, PTGFR, INSYN1, NAP1L2, ACSS3, ZNF121, PLA2G5, CCDC85A, SEMA3E, NOVA1, SFRP4, FNBP1, CNN1, SSC5D, JPH2, PALMD, SLC8A1, RCAN2, CFH, CCDC184, ZNF676, ZNF835, ANGPTL7, GNAO1, AKAP6, ELAVL4, COL5A2, PCDH9, SLC5A7, CDO1, BNC2, PAK3, SAMD4A, PMEPA1, CMTM5, EFEMP1, RASL12, ECM2, GAS1, RERG, AGTR1, ZNF154, NGB, ARHGAP20, DACT3, WSCD2, TEK, ADAMTS12, ADGRL2, SNAP25, CPNE7, CLVS2, PTGIS, RORB, TCEAL2, PDLIM3, ABCA1, EPHA6, JAM3, LGI1, FMO2, MYL9, STK32B, STOM, LIFR, MAP6, AKT3, ADCY2, ASB5, PINLYP, SHISAL1, CCN5, DPP10, DNAAF9, NEXN, BGN, KLHL38, RELN, PPP1R14D, PPP1R12B, KCNA1, TMEM100, MYLK, PCDH10, PCDH7, FAM171B, HDAC9, FZD1, SUSD5, TNS1, CPED1

Column: 12935_2023_3163_MOESM1_ESM.xlsx-S4-Unnamed_1; 12935_2023_3163_MOESM1_ESM.xlsx-S4-Unnamed_3
Genes (248): DNAJB5, TNS1, CPXM2, VCAM1, EFS, MEIS1, ADAM23, DPYSL3, PPP1R3C, C1QTNF7, GNAO1, BEND6, DDR2, FIGN, GPM6A, MAMDC2, JCAD, ADGRB3, ARMCX1, AKT3, PDE1A, CNTN4, NAP1L3, PGR, TAGLN, GLI3, CCBE1, NEXMIF, GPRASP1, EVC2, BNC2, DCLK1, SLIT3, PRICKLE1, TRPS1, PCDH7, HSPB7, MAP1B, MAF, ANGPTL1, ADGRL2, LDB3, ADCYAP1R1, MYO5A, RERG, STON1, ANK2, ITPR1, FLRT2, SCN7A, PALLD, PTGER3, FGF10, PABPC5, SGCD, MGP, ZNF677, THSD7A, MAP1A, MSRB3, MFAP5, CNRIP1, MYH11, A2M, TUSC3, RBPMS2, PRICKLE2, DZIP1, ATP2B4, TSHZ3, FAM180A, VGLL3, HSPB8, CNTN1, PHLDB2, IL1R1, CYBRD1, AXL, PDZRN4, JAZF1, NEGR1, KCNT2, MYOCD, AOC3, FAM110B, CALD1, LONRF2, OLFML1, RNF150, TCEAL2, FILIP1, SCRG1, GAS7, TEK, BHMT2, LOXL4, CAVIN2, DCN, SHISAL1, VSTM4, ARHGEF25, ZNF385D, RTL5, CNN1, POPDC1, CHRDL1, ABCA6, CPEB1, PLN, NECAB1, LRRC4C, SYNC, SV2B, RSPO3, ATP8B2, EPHA6, FERMT2, DACT3, PPP1R12B, OGN, CACNA2D1, SSPN, TLL1, PTGIS, GUCY1A1, SETBP1, KCNMB1, PDLIM3, FGF7, BOC, RBMS3, EBF1, CYYR1, PEG3, CILP, FBXL7, MYLK, NCAM2, GPC6, ECM2, ZFHX4, DNAAF9, MYCT1, NIBAN1, SYNM, GNG11, C8orf88, PRELP, EVC, LMOD1, MITF, CDO1, CAV1, WWTR1, CLMP, COLEC12, OMD, FXYD6, FGFR1, TMTC1, TMEM200B, ADAMTSL3, KANK2, HACD4, KLHL4, RUNX1T1, SYNE1, ZNF626, RIC3, MMRN1, ANGPT1, FHL1, PCDH9, MEOX2, TMEM47, ZNF154, CMKLR2, SHE, NEXN, SLC8A1, SYT11, WSCD2, TCEAL7, ZEB2, ATP1A2, ZNF667, QKI, COL14A1, ENOX1, JAM2, CLIP3, MEF2C, GALNT15, JPH2, SPART, NRK, ASB5, CFH, RECK, MICU3, ZIK1, METTL24, LMO3, NRXN1, FBLN5, ZDHHC15, SPARCL1, DIXDC1, POPDC2, SYNPO2, GAS1, EMCN, HAND2, LRCH2, MPDZ, CFL2, PREX2, EFEMP1, ST8SIA1, S1PR1, JAM3, IRAG1, ANGPTL7, PLA2G5, RHOJ, CCDC80, ADCY2, CLIP4, TSPYL5, FMO2, DPP6, ELOVL4, ZFPM2, SLIT2, NUDT10, ZEB1, RNF180, PALMD, DSEL, SGCE, MCC, AMOTL1, CASQ2, TUB, C14orf132, PRDM6, MAPK10, NR3C1
